Source: Rummagene, which extracts columns of genes from supplementary tables. Genes are given as human symbols even where the study used another organism, and not in the table's order.

Genes (10): XPNPEP1, BMAL2, ZC2HC1A, HILPDA, PDPK1, SLC2A1, ERO1A, FAM117A, SWAP70, CSRP1
Column: 1471-2105-11-329.nxml--Symbol
Caption: the Pearson test statistic, for continuous outcomes, and the Cox rank score test statistic [2**1**]  Association Analysis of DCC DataARNTL2FAM117AC7orf68PDPK1ERO1LXPNPEP1SLC2A1CSRP1SWAP70FAM164A

Paper: PMC2910023
